Paper: PMC4166462 (part 2 of 2)
Source: Rummagene, which extracts columns of genes from supplementary tables. Genes are given as human symbols even where the study used another organism, and not in the table's order.

Column: pone.0107643.s007.xlsx-Blad3-Unnamed_9
Genes (783): ERCC5, ZSWIM4, SRGN, STAMBP, MAGED2, TOR1AIP1, PPM1K, WDR55, COA4, NABP1, SAP30L, IRF2BP1, PKD1, NAP1L1, PCMT1, SLC38A5, LZTFL1, METTL2A, RPS7, HSPA1L, PTP4A3, DAB2IP, MAPKAPK5, FSTL1, ASAP2, H4C11, ASNSD1, RALGAPA1, PHLDB1, COL12A1, UBL5, ZNF280D, ACTR2, RAN, CCT2, PUM2, FXYD5, OSBPL8, UBALD2, SORT1, CBX2, MYO1D, AIFM1, CDC42EP5, SRP9, NAA16, KLHL23, HAX1, MED22, CRBN, ATG14, WDR27, ETV6, USP13, TSR1, NID2, ITGAM, SKA2, IFI27, GTF2IRD2B, PDE4DIP, STARD7, AP5M1, FBXO21, IRAK4, SEH1L, MECP2, UGCG, LPAR6, SLC44A2, ATP13A2, FOXO1, RNF122, IKBKB, RCCD1, NCEH1, IFNAR2, TLNRD1, NUMA1, SLC6A12, RPN1, IL27RA, ARL16, PRIMPOL, EPOP, CEP120, INCENP, CALHM5, CRIM1, GAS1, ZC3H3, TPRG1L, DESI2, PNRC2, DOCK8, LAP3, NEK11, INSIG1, DNAJC12, DARS2, CTSV, NAA38, NOMO1, PTPRO, ZNF512, CDKN1C, ZNF416, SNX5, COPS7B, URB2, FOXN3, ADCY6, ZNF302, MRPL36, ZBTB21, RUMY1, LYZ, FLVCR1, EPM2AIP1, PARP10, NXT2, SYT7, FLOT1, ACOT8, PTPRA, SNURF, MCM4, PAIP1, ADRA2A, EIPR1, SLC5A6, KIF16B, KLHL9, MECOM, SNRK, C1QBP, PTGS1, GALNT11, ZNF626, ACLY, DVL2, TRIM56, C9orf72, BKGD, RPS29, SCAMP1, PLEK2, NFKBIZ, CDK5RAP2, MAP3K8, TWIST1, SNRPA1, IL11RA, TMEM106B, EAF2, THNSL2, NDUFB11, ZNF580, MDK, ALG8, ARHGEF9, PKD2, CXCL12, ECHDC2, C5, OGDH, UBQLN4, VPS36, CREB3L2, P4HTM, ACAD9, RMI2, PPP1R12C, ZNF211, MAN1A1, PIK3C2B, FBXO9, USB1, FARSA, MT1X, ZNF385D, ARF3, NENF, PACC1, SMDT1, ANAPC1, NOB1, SELENOI, KBTBD4, SERPINE1, DERA, PLEKHA4, MFSD8, ADGRL2, CDC50A, APOBEC3F, GPD2, ORC5, CNOT1, ZDHHC16, PPL, MCU, RABIF, CCNG1, TCEAL8, IP6K1, PRICKLE2, USP5, RMI1, RAB18, GLRX3, RAD54B, TMEM179B, CA5B, HPCAL1, JAK1, ST8SIA4, DPH6, SPRING1, DRG2, GPS1, ARL2BP, MTUS1, TSC22D3, TBC1D31, MATN2, LATS2, TSPAN12, CHMP2A, MYCN, TIMCC, NBEAL2, UBL7, ZNRD2, ZHX3, HPRT1, MCM6, SENP6, PIM2, PTGES, NEK6, CD7, NOLC1, CBX1, NDC1, CNIH4, ZNF385A, NDST1, FRMD3, CNNM4, DCTPP1, EPN2, SHKBP1, SREBF1, NR3C2, NFYB, CFAP263, RNPC3, PDHX, ASS1, HMMR, LEPROTL1, POLR2C, TMEM14A, ESD, FILIP1L, EIF4E2, PIGA, CA12, PDP1, NDUFS4, IFFO1, AZIN1, FCGR2A, RGS1, CCL14, HLA-F, UBE4B, RPL13A, ZNF33B, PLCG1, SCNN1A, PSME2, CMTM7, NUDCD2, RTL8C, MYCBP2, KIDINS220, RPS21, ARL4D, TMEM17, AGAP1, ANKZF1, GLB1L, CLIC1, AKAP7, PIM3, ACTR3, LGALS3, DCAF7, TRPC4AP, MT1F, MID1IP1, CEP104, XPA, PARD6G, GTF3C3, NDUFS2, TRIM11, PPP2R5C, ANKRD54, MTURN, RAD1, TUBA3D, HFE, PDCD6IP, IGFLR1, SIDT2, HMGN2, PDGFC, ROMO1, LMNB2, PLPP3, WASF2, FLII, CAPS, CTF1, RPA2, VASN, FAN1, ZNF135, PCDH10, TTC12, NRDC, ARF4, ZNF585A, ABHD5, RFTN1, ANKRD50, ZSWIM8, PLD2, DSE, HLA-C, SLC49A4, ZNF281, RPL4, PALMD, ARFGEF1, RSL1D1, GSN, TTC32, PUS1, LRRN3, SEMA4D, RASGRP3, ZFP14, IL15, HSDL1, MAP3K12, PMM1, RSRC2, SLC25A39, ELOVL1, MYD88, MOB4, DNAJA1, RPL36, TXNDC16, THBS1, LRP5, PTRH1, CBLL1, TMEM167B, PIGW, CTDSPL, COA6, RPUSD4, ARID3B, H2AX, SGCE, LLGL1, DDA1, UBR3, UBE2K, SCAF11, H6PD, TMEM134, SLC2A10, ABHD16A, PIEZO1, PIP4P2, HLA-B, TAF2, MAP1S, PSMB2, BORA, CD163, TUT4, GRK2, JOSD2, OSBPL1A, ITPRID2, PCGF2, ALDH6A1, SLC44A1, PLP2, PPBP, NEFH, MRC2, MAN2C1, NAMPT, SF1, EPB41L3, ACOX2, SCAPER, PHF1, TEDC1, PUS7, ALAS1, LYRM4, RHOBTB3, ASB1, TFAP2C, SLC8B1, C8orf76, AHR, KANSL1L, PCYOX1L, GSS, TGM2, TXNDC5, NME3, RALY, ANGEL2, CKS1B, ZNF581, BET1L, TYW3, TOP1, TRIM13, LSM11, TIAL1, TSPAN15, NPRL3, NCBP3, METTL25, POGLUT2, CGN, PPP4C, POLE, WDR13, KAT6B, TOB2, UQCC2, ADPRS, ZC3H14, SESN2, DKK2, SRGAP3, GRINA, NOP16, PRKCA, TREM2, PLP1, PTP4A1, TCEA1, MYL6, ATP5F1E, SCD, AGTPBP1, ZCCHC24, PJA1, IFT74, MAD2L1, HMCES, DYRK4, DTX2, METTL9, GRK6, DDX11, TRIB1, ZMYM4, EIF3L, CRLF3, NUCB2, NCAPG2, RET, DSP, UBXN6, LAMTOR2, RPP25, CMTM3, GNE, RNF41, HACD3, THEM6, PPM1F, GKAP1, ZBTB20, CLN8, UNKL, DIAPH1, PSENEN, BARD1, DHX16, ATG5, HMOX1, ANTXR1, ARMCX5, RPL9, UBE2F, CDR2L, TARS3, PARG, NDUFA9, ERBB3, ZNF621, TCEA2, FAM13A, MAP3K5, STYXL1, GMEB2, MEF2C, AGFG2, B3GALNT1, CAV2, RAD51, PLS3, ARHGEF19, SPTSSA, MOSMO, CRYZL1, ATP8B4, PPIL6, C1QTNF6, ZNF830, LMTK3, FAM199X, CENPV, RAB23, PDP2, TMEM185B, UBR2, ZNF480, EIF4G1, PSMG1, FKBP1A, PIGU, YIPF5, ATP11C, GALK1, ST13, ZHX1, MTFR1L, NPDC1, MCM5, CEBPB, RAD21, GIPC1, CAST, SAC3D1, PNKP, ZSWIM7, RAPGEF2, PDCD5, ALDH18A1, SLC39A4, GNB5, HAUS8, ZNF529, RPL17, CFB, NUP42, C1orf159, IQSEC1, SIN3A, OSBPL11, UBA1, BORCS7, PNKD, PFKP, LRP11, SDHAF3, KCTD21, ERLEC1, MKKS, MOGS, BCKDHB, COG6, ACSL1, DCAF13, CACTIN, XBP1, GCA, POMP, DNAJC21, RNF5, CALR, MTX2, ADHFE1, TBC1D2, EGLN1, ATG4A, SFT2D2, RUNX3, GATD1, TRIM24, IPO9, PTGFR, SLC25A15, FAM229B, FAM162B, SEMA4C, ARMH3, EFNA1, GFOD1, B3GNT6, DSG2, TTPAL, BBS7, MFAP5, RCN1, TADA2B, THAP11, SQOR, PIP4K2A, CACNB3, DCTD, ADGRG1, CCDC51, ATF3, ARSD, MRPS12, NARF, BTBD2, TENM4, SAMD1, SPAG16, USP48, RCL1, SLC50A1, SUSD3, CLP1, EML1, OSTM1, PCNX4, DYNLL2, PPTC7, NUSAP1, ERRFI1, ASL, VAMP8, CYB5D2, VSIG4, MORF4L1, BCL2, NRAS, HLA-G, ZFHX3, TAB1, PPP1R14A, MCUB, WLS, PGM1, RABGGTB, RPL13, FCGRT, CD48, IK, RARRES2, POLE2, RECQL, TAF1L, PPP2R5B, RAB27A, TASOR, EXOC6, ZMYM3, RNASE4, DCK, OAF, CCDC28A, ATP5MG, CHADL, RCN3, MYO9A, PANK3, RNASEH2A, RSRC1, FANCI, FGFRL1, FBXO5, FAM53B, NCAPD2, EZR, TSFM, PPP6R2, CGNL1, MGME1, LAMA5, SPARC, SLX1A, ZNF593, ROBO3, DDB2, TMEM25, C2orf15, GBP1, SNX33, SLCO3A1, MUC16, SLC25A25, MFSD12, SYS1, TIMM8B, CCDC191, SLC45A4, SMPD1, SMARCD3, PAIP2, HNRNPDL, TSHZ1, EBNA1BP2, ZSWIM3, ZNF329, NDUFA13, PPP3CB, RRP15, DNAJC4, LRRC59, ZNF395, ZNF775, SNX24, TMEM50A, ZNF264, BPTF, MICAL2, SERINC2, TOPBP1, TASL, HMGN5, GINM1, EFHC1, COL6A2, EPB41L2, UBIAD1, C2orf68, OCIAD2, GTF3C2, ATPAF1, STK38, AASDH, PLEKHH3, STK26, C3AR1, GALNT10, ASCL2, JMJD1C, SKP1, MEMO1, ZBTB47, LGI2, MTARC1, PEPD, ANTXR2, FAM216A, NDUFB2, SGF29, ARHGAP10, RGL3, TLR5, CRTC3, H2AC25, HELQ, ZBTB4, LSR, CNOT11, SLBP, FBXO11, ILRUN, CAMK1, P2RY6, NOP10

Column: pone.0107643.s007.xlsx-Blad3-Unnamed_12
Genes (793): BTF3, GSTP1, MOCS2, SOX13, NKIRAS1, CD99L2, SFXN4, STAB1, CASK, PLOD3, HID1, INTS7, MACF1, FBLN2, PI4K2B, SUN2, WDR82, UNC45A, PRNP, SMARCE1, MSRB3, CCDC32, KAZALD1, NFIB, MIX23, WASL, TMEM80, TAPBP, ARB2A, TIRAP, EMC9, POLR1C, NECTIN2, ANAPC15, ERCC6L2, MPDU1, BASP1, SLC7A3, CD302, PRIM2, SPATA2L, PEA15, DZIP1L, FH, SOX4, RUSC2, ENTREP3, CTNNB1, CEP89, TANGO2, ZNF467, GET4, PRKX, AP1S1, PLCL2, GPHRB, TSC1, RBM4B, NR2F2, PGAP6, FASTKD1, CDK7, RANBP6, WDR43, DPYD, NDUFAF4, TBC1D8B, SH3RF2, BCAP31, HIP1, RARA, ENPP5, SFMBT2, CAPRIN1, CLIC4, ANXA11, PSMC2, IFT46, LRRC37B, NCKAP1L, RAB4B, DOCK1, DCTPP1, CYBRD1, NAPG, EVC, FGR, ZNF333, AASS, MRPL37, GABARAPL2, ENAH, NOSTRIN, TM2D1, TTC33, PASK, HSPA12A, LGR6, NOL11, CCM2L, EXTL2, SLC67A1, CCNYL1, HSPA13, HDDC2, ZNF234, TXN, MISP, TRPT1, UBE2H, NYNRIN, SAT1, SLC38A6, SYDE1, BYSL, KDM3A, VIM, S100A14, PSMD11, TCF25, RPS6KA1, ZNF532, LYN, PPARG, METTL5, USP11, ARL6IP5, DPYSL2, MPST, ARPC3, RBM18, SPCS2, BBOF1, CASD1, ANKRD22, DLG4, BZW1, NOP58, SPNS1, LAGE3, ZBTB44, SOWAHC, PDE9A, PDGFRL, ULK3, RCE1, PPM1D, AEBP2, TAP2, FRMD4A, RNF146, CROT, EIF4EBP1, CHAF1B, PRR15L, GNG10, FOXO3, PHF2, HYOU1, RAP1GDS1, CYFIP2, BBS1, POGLUT3, AXIN2, RRP36, MVD, MMAA, RCC1L, EIF2AK3, ZNF398, VAPB, SLC4A11, CHRNB4, OLFML3, SDE2, HRH1, RELB, PMP22, GNG7, STEAP3, MN1, ZNF189, FBXO30, ZNF841, NCOR2, C2CD2, COPG2, MBD3, NDUFA1, MEX3B, LCLAT1, PABIR1, NUP88, PBRM1, CMC2, NSD1, XXYLT1, ITPR2, PWP2, CFH, CYP27A1, VMA22, CALHM2, DHRS11, DCUN1D4, SLK, IGSF3, MTX3, PRSS23, ZDHHC9, MEF2A, PDE7A, NIF3L1, ARNT, PATE3, DYRK2, LIMK2, GEMIN8, ZNF432, DBNDD2, ZNF586, MOB1A, HILPDA, DNAJB11, GOLGA8A, PTPRM, SLC52A2, ZNF692, KCTD14, TMED10, TRIM33, PIWIL4, FASTK, RPS15, YAF2, RUFY3, KLHL29, RABL2B, CEP152, XRCC3, CNBP, RIPK4, WARS1, TMEM167A, FMNL2, CMTM4, STXBP2, BACE2, PDLIM1, LYSET, ZMYND8, IGFBP4, MBOAT7, IFTAP, MAP2K4, TMEM208, NKG7, ZBED5, CCP110, UBE2Q2, RDX, SAMM50, NEMF, ID1, PCYOX1, PRPS2, COPS2, GPATCH2, WHRN, PSMC3, ABHD10, E2F6, GET1, HABP4, TSPAN13, GNG11, GMFG, KRT19, ACD, HS2ST1, NDRG2, DDX27, NIT2, TSHZ2, TAF1, LPP, ZNF680, ZER1, ITPA, H4C12, ZNF341, PDLIM7, AKIRIN1, MOCS1, ATP6V0A2, LGALS9, FHL1, DDAH1, TRIB2, PAK1IP1, CCDC8, OTUD6B, ARMC6, TIGD7, AMT, GNL3L, SH2D4A, EDEM3, COL4A1, UQCR11, NDN, TMEM79, RPL28, PSMG3, SPECC1L, SPRED1, DOK4, ROCK2, MAP6D1, BTK, SKIC2, YME1L1, EXOSC4, CASP3, OAS3, CNOT9, WDR53, RPS6KA4, LYPLAL1, RIOK3, ATIC, ZDHHC17, C1QC, FAM153A, NRK, CD37, SLC35A2, TCEAL3, TNFAIP8, BUD31, RYR1, ECI2, TNPO1, IP6K1, FBLN5, ZFYVE21, DNAJB14, PEG10, RC3H2, MAGEH1, STK35, SLC6A16, CDRT4, PAK4, TSC22D2, NAPB, TPCN2, LAMTOR3, KDM2A, SH3BP4, TRMT10A, ZNF614, LSM4, BTD, HLA-E, PHF3, ATAD3A, TERF2IP, ZNF573, SPARCL1, TARBP2, CSE1L, CD84, HMGCS1, AP2S1, CRIP1, SERF2, RAB11FIP3, MPLKIP, SPATA20, BEX3, METTL16, ARHGAP21, LMCD1, WDR1, PDRG1, SIPA1, GFM1, NBPF10, BCL2L12, UBE2L6, C17orf75, IFT20, CCNY, SLCO2B1, TRAK1, CASP2, TRMT44, CEPT1, BMP4, EFEMP2, GCNT1, MSANTD2, SFMBT1, MACROH2A1, ANKRD6, RBM47, PSMB8, AK8, DCAKD, ZNF33A, YTHDC1, PLOD2, PAFAH1B1, BBS2, TRIM52, KRABD4, SORBS2, SLC2A4RG, C1QB, MIS18A, EEF1A1, HELZ2, CELSR2, CCL15, IFI27L2, FEZ1, MRPL3, AIMP2, SUPT3H, TXNDC15, N4BP2L2, BTRC, DENND2B, RBBP9, SECISBP2, CCDC174, GPN1, RGN, CPSF1, SLC35B1, KLHL42, DENND6B, TCEAL4, MCM8, ALOX5AP, RPL37, COX19, RANBP3, C1R, ASS1, MMP23B, ZSCAN16, ZNF197, XRCC1, RPL36AL, BCL11A, SRSF10, FRA10AC1, CCDC89, TRIOBP, IRAK1BP1, CDKN2AIP, MKRN2, CD68, H2AC18, CD52, TMEM109, MBTPS1, MFAP3, TLN2, PIK3CB, GTF2H1, NOD1, ABCF1, WAS, TMPRSS3, DPY19L1, SPRYD4, PTGER4, ZNF707, KDM7A, PABPC1L, ZNF285, ZMYND19, RAB3GAP1, ZNF430, SNAI2, RAB24, PAPSS2, HIF1AN, ATP13A3, ABCB10, ZNF324B, DEPDC5, SNX16, R3HDM1, SLC29A1, BLOC1S6, CLINT1, CHEK2, CYB561D2, FHIP2A, ULK2, SLC12A2, EIF4B, GPR65, COX6A1, GLMP, TPD52L2, RBM38, DNAJC25, PRXL2C, MAN2B1, C19orf44, HSPE1, CLPTM1L, ME1, PPM1B, NPL, LAD1, SENP7, ARHGAP19, PPFIBP1, NSD3, ATP6V0C, SYNCRIP, PLIN2, DDX39A, PEX11A, TFAM, PARP1, UBE2V2, NUAK2, PRAG1, TSEN54, CXCL8, FBXO6, ESRRA, PRKCQ, GTF2I, COG5, IPO4, IFT88, ANKRD12, TK2, SMAD3, ACY1, SPDL1, PRUNE1, KIF22, GALK2, OTUD5, MCCC1, TWSG1, FUS, SRSF7, ANKRD35, BAZ2B, RNF181, PANX1, YIF1A, RNF213, POLR1E, UBL3, EFCAB11, EMG1, COX20, MRS2, MAFB, ZNF84, ZNF319, PCED1B, TRIM32, ZFP37, RSAD2, SLC39A6, ADAM9, STX10, NIPA2, UQCRB, TAOK3, ATP5F1B, FAM20C, SLC25A13, ZWILCH, CUEDC1, IL32, ARMC5, PLEKHB2, PLCD3, TCTN1, B2M, ZC2HC1A, LFNG, MORF4L2, AKR7A3, HSDL2, ARHGAP9, HMG20A, RAB2A, VASH1, SPPL2A, ITPR3, LAPTM5, RBBP6, BRMS1L, SMO, ACVR1B, ARPC5L, MSH2, PFKM, MARCKSL1, THRA, AGPAT4, SYNC, EHD4, HEATR1, MORC4, BCL7C, LTAP1, ZNF174, CARMIL1, MTMR3, INTS8, PCDH18, RNASE6, MOSPD1, GMPPB, GIN1, DIP2C, ARL2, SASS6, SLC37A3, RRAGB, VPS72, STOX2, KCTD12, KATNBL1, MLF2, QTMAN, PRCP, CCL8, FBXO3, DNAI4, DONSON, CXADR, CARHSP1, MAP7D1, PARPBP, TTC8, PCBD2, TUBE1, MAP3K3, PHKG2, HIVEP2, HES4, AXL, TLE1, TMEM154, ZMYND12, DENND2A, KDSR, FARP1, MBD2, ZW10, POLR2D, HSD11B1L, MYL5, LRRC17, FAAH, USP9X, SPTBN2, RCAN2, FOXP1, GNG5, NEDD4L, GPNMB, DCLRE1C, NAALAD2, HDAC4, PPP2R1A, JAM3, RAD51C, LYSMD3, GLT8D2, MRGBP, IDE, CBL, UCN, MANF, ZC3H7A, EBF4, TMEM8B, RMND1, PTPRF, ST13, FKBP2, YIF1B, SMARCD2, SRP19, CENPH, PHETA1, TYSND1, ZNF502, SH3BP5, S100PBP, ATOX1, DEXI, ACP1, LAMP2, MPZL2, LEMD3, ID3, CELF1, DYNC2H1, ATP6V1F, TAGLN2, TSPAN4, ZNF830, CYP4V2, SEMA4G, PUF60, SLC12A8, ALAD, C1orf115, THAP1, DYNLRB1, MSR1, CD58, SCRIB, PDIA5, SPATA7, DIS3L, HSPA6, MTMR2, CYC1, GMPR, MRPL22, SLC35A3, SGPL1, CHST14, CDC25C, UFD1, TMEM183A, SIRT7, ZNF696, FAM20A, MAPK7, ARIH1, AIF1L, PLIN3, ZNRF3, POLR2J2, KLHL28, MX1, ZNF17, DMAC1, QPCT, MYO1G, SLC9A9, RABGAP1L, FTSJ1, MLLT6, MAP2K3, RAP1GAP, PI4K2A, MAP3K20, SRP14, COL4A2, GDI1, CHURC1, CYBB, FBXL20, MAPKAP1, H1-2, PGS1, MUC1, ACOT4, AGTR1, CPEB3, PRKAR1A, GPX8, MCM7, SINHCAF, RFC4, RNF115, RNF44, LPAR2, MCRIP2, PCNP, TCEANC2, TSC22D1

Column: pone.0107643.s007.xlsx-Blad3-Unnamed_15
Genes (781): TPM2, ENKD1, ACACB, IFNAR1, TDRD3, CISD2, VAC14, UBE2V1, COL13A1, ELP2, STOM, DUSP23, LARP6, CCDC74B, BBS4, RLIG1, PIK3R1, CXCL1, ASAP3, FHL2, SHMT2, YARS1, CMIP, CCDC24, AAK1, CAVIN2, BAG4, ANGPTL2, IFT70A, RANGAP1, ZNF471, TAF10, GPX1, MTMR14, TRMT1L, SAR1A, ZNF668, RASIP1, EEIG1, DTWD1, SLC36A4, SLC22A17, CLSTN1, ERO1A, IFT38, SYF2, PDCD2L, DAPK1, CEBPA, PHF5A, ARPP19, BAG2, DNAJC3, CSTF3, TNFSF12, CERT1, SLC25A6, PARL, MRPL10, GCDH, MTBP, HNRNPA0, GMPS, ZNF154, GSTK1, AHCY, NCF2, AS3MT, RIMS4, GLA, FAM177A1, TES, REEP4, ZNF507, ELK1, MAD1L1, INTS13, AKAP11, AK1, PPIL3, CFAP410, ENTPD7, TTC23, H2AC20, ADK, SETMAR, HEXIM1, ZNF655, COL18A1, ZNF609, PTPRE, EIF1AX, FAM50A, ROMO1, PGAP3, COX5A, ZNF177, PSMB6, NUDT7, DYM, HCFC1R1, ZNF446, THOC5, RSPO2, EVI2B, DHFR2, CSNK1D, GOLGA8B, RTN4, AK3, FBXW2, LINGO1, IRAK2, MRPL20, MAVS, HNRNPU, FHOD1, SLC41A3, STARD13, SPECC1, KCNMB4, KLF11, PCNX3, NNT, NCBP2, DPH5, STXBP1, MED16, MRPL15, DCBLD1, MAD2L1BP, PAQR8, PPM1H, LRP1, ICAM1, RBBP8, SPSB1, P3H3, PNPLA7, PTPRG, SLC25A10, SNX1, PCNA, STX2, TOX2, PGAM5, XPR1, EEF1B2, RFX5, PLCG2, GABPB1, MAGEL2, GK, FXYD1, CARMIL1, MPZL1, ZNF706, TFB2M, SSBP1, INSIG2, ARF5, SPOCK2, LDB2, RAD23B, PPP1R15B, RAVER2, ZNF667, PIP4K2B, SHTN1, TMEM97, CTAGE6, TNFRSF1B, CHD1L, DBNDD1, SH3BGRL, CDC25B, MRPL45, ZMIZ2, CSDE1, RAB8B, CFAP91, ITGA9, TRIM4, SNRPC, CALCOCO2, PSMD12, EVI2A, SLC31A2, GFUS, BCL2L1, GNL2, EDEM2, SBDS, RND2, DPH2, ALG3, LACTB, DCUN1D5, CEP44, AKR7A2, VAMP2, RABGAP1, LAMTOR2, PDE4A, CCL4L2, C11orf68, HAUS8, PLAT, CAPRIN2, TM7SF2, UCK2, PDGFD, AP1S2, WDR35, CPSF3, POMT1, DYNC1LI2, HEATR3, KIF5C, CYLD, YAP1, KDM3B, PAWR, PPIH, APOLD1, TRIB3, RALGDS, RTKN, GHDC, CRACD, WDR36, CCR1, EPS15, DALRD3, MRPS16, EFCAB6, COX7A1, KLHL22, SPART, TMEM70, RHEB, LTBP4, TPM1, CTPS1, ANKRD16, FLOT2, GCC2, RASSF2, ATL1, COPE, SHISA5, CRYZ, AQR, NDFIP2, SRGAP2, ZNF688, MIS18BP1, SH3D19, GUF1, TMT1A, CAPN2, CCND2, GGH, MAOA, TUBA4A, MRPL35, GMPPA, PPP3CA, SARAF, TEK, FAM111A, C1QTNF1, COX7B, OAS1, ST6GAL1, LRATD2, RESF1, MRPS18A, ACOT7, SPRY4, MMS22L, SEMA4A, MRPS27, BNIP3L, BAK1, PITPNB, DDI2, C1GALT1, TMEM98, ZNF83, NBL1, PURA, ADAM15, NSA2, SGCB, FAM110A, PHF20L1, MPHOSPH9, MTARC2, FNDC3B, ASB13, CBX3, MSL3, PGAM1, TMEM86A, MRPS11, TM9SF2, ATP6V0B, SH3BP5L, HAGH, APPL2, AKAP9, CYB561A3, SH2B1, TXNDC17, C5AR1, MRPS35, FAM43A, UTP11, WFS1, DCBLD2, MTMR9, EPB41L4A, FKBP4, CHTOP, IGDCC4, PER3, QPRT, PDE5A, MAPKAPK3, SNU13, PALLD, KRR1, ST7, PDIA4, HMBOX1, MXRA7, ZKSCAN5, ZNF410, NUDT22, TPD52, SNX6, ASCC2, UHMK1, CUL5, BAALC, SERPINA5, DDX50, PRR12, BTG3, ARHGEF10, SELENOP, EXTL3, IDH2, CNRIP1, LIFR, ATXN10, SERPINE2, SHMT1, COMMD5, LACTB2, METTL15, CAD, CEP85, GPBP1L1, DTX3, BPGM, BANF1, DHPS, MXD1, ZSCAN31, CYRIB, FOXO3B, FAM91A1, ARHGEF5, ATP5F1C, NCOA6, N4BP1, BRD10, ABCC5, KIFC2, UBA6, SMIM11, L3HYPDH, NUP98, IGFBP6, EP400, ABHD11, IL2RB, RAB5IF, FHIP2A, GTPBP3, SBNO2, LHFPL6, SYT15, IARS2, PODXL, IVNS1ABP, CBX7, GRN, WASHC3, APP, VPS41, EIF2AK2, PJA2, GRAMD2B, ATAD2, RAX2, LPIN2, INPP5E, ARNT2, CACYBP, MRPL39, PLS1, DNAJC18, CYB5R3, COMMD6, LRP3, TBC1D20, NCAM1, PLD1, SLC37A4, PSKH1, NSF, CLCF1, GNPDA2, LPCAT4, CLCN7, FMOD, MAP3K11, CC2D1A, CCDC77, ZC3H12C, BCCIP, PTPN9, KMT5B, NCALD, KIF20B, LMAN2L, CCDC85B, ATXN2, ANXA3, IL1RAP, CACHD1, KIF13B, LRRFIP2, CUL4B, CD9, MTOR, MET, SMAP2, VARS1, CLASP1, SNX4, SNRNP200, FAM174A, TBC1D9, KLHL18, RAB3IL1, SUMO1, FZD1, DUSP16, KBTBD7, NAGPA, FZD3, PPM1G, LAYN, TTLL1, GAS6, IER3, GAMT, SLC66A3, GSKIP, SP6, ANAPC11, APEH, LAMTOR5, TET1, LIMK1, DPM1, SOX18, SEC31A, ORMDL2, BRMS1, PSMD1, ZBTB44, GRIPAP1, PRPF18, COTL1, GALNS, USP14, RELCH, MANBA, NCF1, RBFOX2, ZNF275, MRPL28, ZBTB40, EIF5A, GOLM2, MIER1, SLC27A1, ASF1A, NADK2, ZNF165, C21orf58, NFKB2, KLHL27, ATP7B, CORO7, LIN7C, GPT2, MYO10, CNGB1, MPHOSPH8, LTBP2, SYN2, ACTN1, ME3, PLCD1, P4HTM, SMAD5, R3HCC1, AMDHD2, CFL1, PNO1, BRIX1, CDC123, PCMTD1, MAP4K5, AARSD1, NLGN4X, PACS1, PRPF40A, GTF2IRD2, TRMT10C, EPS8, NDUFS8, LRRC23, PSMC4, PEX11G, WDHD1, KNSTRN, SIAH1, RHPN2, CERK, RPL22, BBS9, SNX8, EDN1, NRROS, ACTR10, YPEL5, PSIP1, HDHD2, MCL1, ZNF649, ATP5IF1, ITM2B, KANSL1, TOGARAM1, RPP21, LCP1, EIF1B, INTS10, ARPC4, PLEKHB1, SNRNP25, PITRM1, RUSC1, FGD3, TOLLIP, GPRASP1, KCNMB2, ERMARD, ALDH1A2, POFUT2, ANO8, PSMB3, DNAJC5, CEP57, ATL2, SMYD3, RAC2, ARHGEF6, CPQ, INHBB, SLAIN2, PLAA, COQ10A, CDKN2B, ADO, WDR59, EXOSC2, PIGH, UCK1, CENPK, EIF2B5, PTK2B, SH3BGRL3, MCTS1, CDKN2D, PRELID1, TMEM107, GSTA4, ZNF436, DCAF10, CARS1, CCDC6, CABLES2, SSH2, LRCH2, GYPC, AP2A1, CADM4, CABLES1, PLSCR4, ATP5MF, SAR1B, ZNF134, VCAN, SYAP1, TRAF7, GTF2IRD1, ASB3, UFM1, TMOD1, LILRB3, ZCCHC3, MTMR11, PTK7, HLA-DMB, MAP4K2, ABHD14B, SLC35E1, CLDN11, GARRE1, BTBD3, SH3GLB1, CBX6, ANKS1A, ELOVL6, OSBPL5, TFG, MITF, CCM2, LSM8, LSAMP, CREBL2, SLC16A14, SCP2, ZBED3, LRRC49, ZNF658, DAXX, KDELR2, PBX3, YRDC, NAALADL1, ZNF217, PRKAB2, HNMT, HOXC4, PECR, RPL39L, KIAA0040, TBC1D2B, CPXM1, TRAF2, PYROXD1, SLC7A5, SIPA1L2, TMEM43, RTN4IP1, EIF6, YIPF1, PTAR1, POFUT4, MYH9, CIAO2A, CLIC6, SLC38A1, CDC42SE1, DAP, BNC2, DNAJB6, AHCTF1, NSFL1C, MARCO, INKA1, GNA15, ANKRD11, ARHGEF2, PTAFR, FOSL2, DCP2, JAM2, NEO1, TM2D2, TSEN15, PTPN12, PARVA, FAM149B1, CENPT, TUBA1B, METTL17, MRPL30, HCK, USF2, FGD2, KLF12, AKNA, ANKRD46, NR2C1, SEPHS2, RDH10, RFC3, UVRAG, GART, RBM34, PRKDC, TMEM263, POLR3H, KNTC1, TFDP2, CSHL1, NUP85, GLMN, NBPF11, SSPN, MRPL17, RPL14, CORO1A, TBC1D16, RASSF7, ST6GALNAC6, AGTRAP, CDK5, CETN3, PDPR, TCAIM, ADAR, ABI3, HYPK, LYPLA2, IGSF11, COA1, ATP5PB, PA2G4, TSPYL2, DEF6, ZCWPW1, BEX2, TFE3, STIM2, TRAPPC9, TM2D3, ELOA, LSM5, GLUL, SFXN5, HELLS, PKM, MAGOH, GDPD1, MINDY2, TRIM2, CNN2, MT2A, NHP2, SRC, GID4, NME7, ABI2, SDC2, SPECC1L, BID, IPO5, MARF1, ZNF594, DDX21
